Paper: PMC10806268 (part 60 of 167)
Source: Rummagene, which extracts columns of genes from supplementary tables. Genes are given as human symbols even where the study used another organism, and not in the table's order.

Column: mmc5.xlsx-h_all_v2022_1_Hs_symbols-Unnamed_162
Genes (1183): AAR2, ABCA2, ABCC8, ABCD3, ABL1, ABL2, ACOD1, ACSL3, ACSL4, ACTG1, ACTL6B, ACTN1, ACTRT1, ACVR1C, ACVRL1, ADAM9, ADAMTS18, ADCY7, ADCY9, ADD1, ADD2, ADH6, ADIPOQ, ADIPOR1, ADNP, ADORA2B, ADRA1D, ADTRP, AGER, AGT, AIP, AKAP10, AKT1, ALOX15, AMACR, AMBP, AMOTL1, ANAPC5, ANGPT2, ANK3, ANKFY1, ANTXR1, ANXA2, AP1G1, AP2M1, AP3B1, APEX1, APH1A, APLF, APOE, APP, APPL1, AQP1, ARF6, ARG1, ARHGAP31, ARHGAP35, ARHGAP4, ARHGAP40, ARHGAP45, ARHGEF10, ARHGEF15, ARHGEF26, ARID1B, ARK2N, ARL3, ARL5C, ARLN, ARMC5, ARPC3, ARRB2, ASCL5, ASPM, ASS1, ATG2B, ATOH7, ATP1A2, ATP1B2, ATP2B3, ATP5F1C, ATP5F1D, ATP5MC2, ATP7A, ATRX, AURKB, AUTS2, AVPR1A, AZGP1, BAD, BAG4, BAIAP2L2, BANK1, BAX, BBC3, BCAT1, BCL3, BCL6, BDNF, BECN1, BEST2, BHLHE23, BHMT2, BID, BIN1, BMP2, BMP4, BMP7, BMPER, BMPR1B, BNIP3, BOD1L2, BPIFA1, BRD7, BTRC, C5AR1, C9orf72, CABP1, CACNA2D2, CACNG1, CACNG4, CALCOCO1, CALM1, CALM2, CALM3, CALML4, CALR3, CAMK1D, CAMK2D, CAPN2, CAPN3, CARD9, CASK, CASP1, CASP10, CASP3, CATSPERZ, CAV1, CAV3, CBLN2, CBR1, CBX4, CCBE1, CCDC13, CCDC186, CCDC88C, CCDC91, CCL1, CCL18, CCL24, CCL3, CCL3L1, CCL5, CCL7, CCL8, CCN2, CCN3, CCN5, CCNB1, CCND1, CCNL1, CCP110, CCR1, CCR2, CCR7, CCSAP, CCT3, CD177, CD1B, CD207, CD3D, CD58, CD80, CDC14A, CDC20B, CDC42, CDH6, CDIN1, CDK14, CDK16, CDK5R1, CDK5R2, CDK5RAP3, CDKL3, CDKN1A, CEACAM1, CELA2A, CFAP43, CFHR2, CHAC1, CHEK1, CHMP2B, CHMP4B, CHMP4C, CHPT1, CHRM1, CIMAP3, CKAP2, CKAP5, CLDN1, CLEC4A, CLEC4G, CLEC7A, CLIC4, CLN3, CLRN2, CLSPN, CLTC, CLVS2, CNGA2, CNN3, CNOT12, CNOT6L, CNR1, CNTNAP2, COBL, COL13A1, COL3A1, COL6A2, COL8A1, CORO1C, COX4I2, COX7A2L, COX8A, CPEB2, CPNE6, CPO, CR1, CRB1, CREB1, CRIPTO, CROT, CRYAB, CSF1R, CSK, CSMD1, CSNK1D, CSRP1, CST3, CSTB, CSTL1, CTHRC1, CTNNA2, CTNNB1, CTR9, CTSH, CTSS, CTTN, CXADR, CXCL13, CXCL9, CXCR4, CXCR5, CYCS, CYFIP1, CYP1A1, CYP2A6, DAB2IP, DCAF5, DCC, DCDC1, DCHS1, DCTD, DCUN1D3, DCX, DCXR, DDX20, DDX27, DDX3X, DDX5, DDX6, DECR1, DEFB1, DEFB104A, DERL3, DES, DFFB, DGAT1, DGKQ, DHRS3, DIPK1B, DKC1, DKKL1, DLAT, DLD, DLG4, DLX5, DNAAF11, DNAH9, DNAI4, DNAJA3, DNAJC19, DNASE1, DNM2, DR1, DRD1, DSN1, DSP, DTL, DUSP6, DVL1, DVL2, DVL3, DYNC1I1, DYNC1LI2, E2F1, E2F7, EBNA1BP2, EDN3, EEF1E1, EEF2K, EFNA1, EFNA3, EFNA5, EFNB3, EGF, EGFR, EGR1, EIF2B5, EIF3C, EIF4EBP2, ELF1, ELOA, EME2, EML1, ENPP1, ENPP2, EPC1, EPGN, EPHB1, EPHB2, EPHB4, EPO, EPOR, EPS8, ERBB2, ERBB3, ERCC3, ERN1, ERRFI1, ETFDH, EVA1C, EXD2, EXOC7, EXOSC7, EZH2, F11R, F13B, F2, F7, FAAH, FAAH2, FAH, FAIM2, FAM161B, FAM50B, FAM9C, FASTKD3, FBLL1, FBXL17, FBXL22, FBXO11, FBXO22, FBXW7, FCHO2, FCRL3, FECH, FFAR4, FGB, FGF1, FGF4, FGFR2, FGR, FIG4, FIS1, FLNB, FLOT2, FLT4, FMO5, FNTA, FOLR1, FOLR3, FOSL2, FOXC2, FOXJ1, FOXM1, FOXO1, FOXO3, FRAS1, FRK, FUT8, FZD1, FZD2, FZD4, FZD9, G3BP2, GAA, GAB1, GAB2, GABRA3, GABRG2, GABRP, GABRR1, GABRR3, GAD1, GALNTL5, GALR2, GATA2, GBF1, GCA, GCK, GDF3, GDF5, GDF7, GEM, GEMIN4, GGA3, GHRH, GJC2, GJD3, GLIPR2, GLRA3, GLRB, GLRX, GLUL, GML, GMPPA, GNAI2, GNAQ, GNB5, GPATCH4, GPC5, GPI, GPRASP1, GPS2, GRB7, GRID2, GRIK1, GRIN2D, GRIN3B, GSG1L, GSK3B, GSR, GTF2B, GTF3C1, H2AC18, H2AC6, H2BC3, H2BC5, H3C13, H3C8, H4C11, H4C8, H4C9, HACD2, HAP1, HAPLN2, HARS2, HCN2, HCRT, HCRTR2, HDAC2, HECTD4, HERPUD1, HEXB, HIF1A, HIPK2, HLA-A, HLA-DMB, HLA-DOA, HLA-DRB1, HLA-DRB4, HLA-E, HLA-G, HMCN1, HMGB1, HMOX1, HNF4A, HNRNPA2B1, HNRNPD, HOMER1, HOXB1, HOXB2, HPCA, HPR, HRAS, HRURF, HS3ST3A1, HSP90AA1, HSP90AB1, HSPA1B, HSPA1L, HSPB1, HTR2B, HTR6, HYAL2, HYKK, ID1, ID2, IDH2, IDO1, IFI27, IFITM2, IFNA14, IFNA2, IFRD1, IFT81, IGF1, IGFBP1, IGFBP5, IHH, IKBKB, IL12B, IL1B, IL22RA2, IL23R, IL27RA, IL36RN, INAVA, INHBA, INO80D, INO80E, INPP5J, INPPL1, INSR, IQGAP3, IRAK1, IRF7, IRGM, ISCU, ISL1, ITGA2, ITGAM, ITGAV, ITGB1, ITGB2, ITGB3, ITGB7, ITGB8, ITIH2, ITPKB, ITPR1, IVD, IWS1, JADE1, JAM3, JDP2, JPH2, KARS1, KAT2A, KBTBD8, KCNA6, KCNC1, KCNE4, KCNH1, KCNIP1, KCNJ14, KCNJ16, KCNJ4, KCNK1, KCNK2, KCNS2, KCNU1, KCTD13, KDM4D, KDM5D, KIF20B, KIF6, KIT, KLF10, KLF2, KLF7, KLHDC8B, KLHL25, KLHL3, KLK3, KLKB1, KMT2E, KNSTRN, KPNA4, KPNB1, KRT25, KRT8, KRTAP5-6, LAMA5, LAMB1, LAMTOR2, LARP1, LATS1, LATS2, LCN2, LCP1, LDB1, LEF1, LEMD3, LEP, LEPR, LHCGR, LIG4, LILRA4, LMF1, LPAR1, LPAR3, LPL, LPO, LRG1, LRP1B, LRP2, LRP4, LRRC25, LRRK2, LSM1, LTBP1, LTV1, LY6D, LYN, LYZL6, MAGEL2, MAML1, MAP1A, MAP1B, MAP2K1, MAP2K3, MAP2K5, MAP2K7, MAP4K1, MAPK14, MAPK15, MAPKAPK5, MARVELD3, MAST4, MCIDAS, MDK, MDM4, MECOM, MED1, MELTF, MESP1, METTL23, METTL3, MFGE8, MFSD2A, MICOS13, MIS12, MKRN2, MLH1, MMADHC, MMP14, MMP2, MMP9, MNS1, MPND, MRPL40, MRPL57, MSH2, MSTN, MT-CO1, MT-ND2, MTG2, MTHFR, MTMR3, MTREX, MTRF1, MUC1, MUSK, MYBPC3, MYCBP, MYH8, MYH9, MYO10, MYO3A, MYOCD, NAPB, NARS2, NAT14, NAV3, NCAPG, NCKAP1L, NCOR1, NDFIP1, NDUFA13, NDUFA2, NDUFB5, NDUFS4, NDUFV1, NECTIN2, NEDD4L, NEFH, NEURL1, NF1, NFATC1, NFKBIA, NGLY1, NHP2, NIN, NKAP, NKG7, NKX2-8, NLRP3, NLRP6, NODAL, NOP53, NOP56, NOS1, NOTCH1, NOTCH2, NOVA1, NOVA2, NPPA, NPR2, NPTX1, NPY, NPY1R, NPY5R, NR0B1, NR4A1, NRAS, NSD1, NSD2, NT5C, NT5C1A, NTN1, NTRK2, NTRK3, NTS, NUCKS1, NUDT7, NUFIP1, NUGGC, NUP155, NUP210, NUP37, NUP62, OBSL1, ODAD1, OGFOD1, OGT, OMA1, OPLAH, OPRK1, OR10J1, OR11A1, OR14L1, OR1E1, OR2B6, OR4D11, OR4E1, OR52A1, ORMDL3, OSBPL2, OSR2, OTOA, OTOF, OTOP1, OTOR, OVOL2, OXTR, P4HB, PAK1, PAK2, PAK3, PAM, PAQR7, PARN, PARP1, PATL1, PAX2, PAX6, PAXBP1, PBRM1, PBX1, PCBP1, PCBP2, PCDHGA1, PDCD4, PDE4B, PDHA1, PDK4, PDXP, PEX26, PGAP1, PGLYRP2, PGR, PI16, PICALM, PIDD1, PIK3AP1, PIK3C2B, PIK3C2G, PIK3CA, PIK3IP1, PIK3R1, PIK3R3, PIM1, PIN1, PITPNA, PITPNM3, PKLR, PKM, PLA2G1B, PLA2G2C, PLA2G4A, PLA2G4D, PLA2G4E, PLAAT5, PLCG2, PLEK, PLEK2, PLK3, PLK4, PLN, PLPPR2, POC1B, POFUT1, POGLUT1, POGLUT2, POLD2, POM121, POT1, POU4F1, PPARGC1B, PPIH, PPM1A, PPM1D, PPM1E, PPP1R9B, PPP2R1A, PPP3CB, PPP3R1, PPP4C, PRDM1, PRDX6, PRELID1, PRICKLE2, PRKAA1, PRKAA2, PRKAB1, PRKACG, PRKAR1B, PRKCE, PRKDC, PRL, PRMT8, PRNP, PROX1, PRPF31, PRPS1, PRR7, PRTN3, PRXL2C, PSD2, PSEN1, PSMA1, PSMB6, PSMB9, PSMD11, PSMD12, PSMD14, PSMD6, PTBP1, PTEN, PTGIR, PTGS2, PTPN2, PTPN6, PTPRC, PTPRJ, PTPRN, PUM2, QNG1, RAB14, RAB3GAP1, RAB43, RAB8B, RAC1, RAD21, RAD51C, RAF1, RAP1A, RAP1GAP, RAPH1, RARRES2, RASL11B, RBBP7, RBM24, RBMX, RBPJL, RC3H1, RCVRN, RD3, RECQL5, REG3G, RERE, RGCC, RHBDD3, RHOJ, RICTOR, RIGI, RNASE3, RNF181, RNF43, RNF8, ROBO2, ROBO4, ROR2, RP1, RPL23, RPL4, RPLP0, RPP40, RPS19, RPS27A, RPS29, RPS3, RTN4R, RUFY3, RXRA, RYK, RYR2, RYR3, S1PR1, SALL4, SBDS, SCN3A, SCO1, SDC4, SEC13, SEC31A, SELENOP, SELL, SEMA3B, SEMA4G, SEMA6C, SEMA6D, SEPTIN2, SERINC2, SERP1, SERPINB1, SERPINB6, SERPINE2, SETD2, SETD3, SETD6, SFR1, SFTPA1, SFXN1, SGMS1, SGTA, SH3BP4, SH3GL2, SH3GLB1, SH3KBP1, SH3PXD2B, SH3TC2, SHANK2, SHC1, SHH, SHLD1, SHOC2, SHPRH, SHROOM2, SIL1, SINHCAF, SIRT1, SIRT2, SIX1, SLC15A2, SLC16A3, SLC17A6, SLC17A7, SLC1A1, SLC1A5, SLC22A14, SLC22A5, SLC25A12, SLC25A2, SLC25A29, SLC25A38, SLC2A1, SLC2A8, SLC31A2, SLC34A2, SLC35A3, SLC39A12, SLC39A5, SLC41A1, SLC4A2, SLC4A7, SLC51B, SLC52A2, SLC6A7, SLC9B2, SLC9C1, SLF1, SLIT2, SLITRK4, SLX4, SMAD7, SMARCB1, SNAP25, SNRNP25, SNX15, SNX19, SNX9, SOCS1, SOS1, SOX10, SOX4, SPART, SPDYA, SPDYE10, SPHK2, SPI1, SPN, SPRED2, SPSB1, SQSTM1, SREBF1, SRMS, SRRM4, SSB, SSNA1, SSRP1, ST14, ST6GALNAC6, STAT5B, STAT6, STAU1, STK3, STMN3, STX2, STX3, STX7, STXBP2, STYX, SUFU, SUN2, SUPT6H, SVIL, SYCP1, SYCP3, SYDE1, SYN2, SYNE1, SYP, SYS1, SYT12, SYT4, SYT7, SYT9, TAC4, TACR1, TADA2A, TAF5L, TAF7, TAF9B, TBC1D14, TBCD, TBX21, TBX6, TCF21, TDRD7, TDRKH, TECR, TENT5A, TESC, TFAP2B, TFE3, TFEB, THBS2, THOC5, THRA, TIMM8A, TIMP1, TIMP2, TINAGL1, TIPARP, TLN1, TLR2, TLR3, TLR4, TM7SF3, TMEM101, TMEM179B, TMEM38B, TMOD1, TMSB4X, TMSB4Y, TNFRSF1A, TNFRSF1B, TNFSF10, TNFSF11, TNR, TOR1A, TP53, TP63, TPRA1, TRAF1, TRDN, TRIM14, TRIM21, TRIM29, TRIM46, TRIM56, TRIM62, TRIM72, TRMT10A, TRPC3, TRPM2, TRPM4, TSC1, TTBK2, TTK, TTL, TTLL1, TTLL4, TTN, TUBA3C, TUBA8, TUBB3, TWIST1, TYMS, TYRO3, UBA52, UBAP2L, UBASH3B, UBE2J2, UBE2L5, UBE3A, UBTFL1, UCP2, UGGT2, UGT1A8, ULK1, UMPS, UNC119B, UPF3A, USP14, USP16, USP47, USP6NL, USP9X, UTRN, UXT, VAC14, VAMP1, VANGL2, VASH1, VAV1, VCP, VNN1, VPS37C, VPS45, VPS4A, VWA5A, WAS, WASF1, WDR1, WFDC1, WFS1, WLS, WNT2, WNT3A, WNT5A, WNT7A, XDH, XPC, YOD1, YWHAE, YY1, ZBTB7A, ZC3H12A, ZDHHC17, ZDHHC21, ZFP36L1, ZFP42, ZFPM1, ZFPM2, ZMIZ1, ZMYND8, ZNF385C, ZNF570, ZNRF3, ZNRF4

Column: mmc5.xlsx-h_all_v2022_1_Hs_symbols-Unnamed_163
Genes (1193): ABCA1, ABCA3, ABCC8, ABCD2, ABCD3, ABHD16A, ABITRAM, ABL1, ABL2, ACE2, ACKR3, ACOD1, ACP5, ACSL5, ACSM2A, ACTG1, ACTL6A, ACTN2, ACVR1, ADAM21, ADAM23, ADCY4, ADCYAP1R1, ADGRF5, ADISSP, ADM, ADORA1, ADRA1B, ADRA2A, ADRA2B, ADRA2C, AGA, AGAP4, AGTR2, AIF1, AIFM2, AKAP6, AKAP8L, AKR1C1, AKR1C3, AKT1, ALAS2, ALDH3A2, ALDH8A1, ALG12, ALOX12, ANAPC11, ANAPC15, ANAPC16, ANAPC2, ANAPC5, ANAPC7, ANGPTL3, ANKRD11, ANKRD13D, ANKS1A, ANO1, ANXA1, ANXA4, AOC1, AOC2, AP1B1, AP5S1, APAF1, APBB1, APCS, APEH, APLNR, APOA2, APOE, APPL2, AQP2, AREG, ARF1, ARF4, ARFIP2, ARG1, ARHGAP1, ARHGAP42, ARHGAP5, ARL8B, ARLN, ARSA, ASPG, ATAT1, ATF6, ATF6B, ATMIN, ATP13A1, ATP13A2, ATP1A1, ATP1A4, ATP1B3, ATP2A2, ATP2B4, ATP2C1, ATP5F1E, ATP6V0A2, ATP6V1F, ATP6V1H, ATP7A, AUH, AVP, AVPR1B, AWAT1, AXL, BABAM2, BAD, BARHL2, BATF2, BDNF, BECN2, BLK, BLM, BMP2, BMP4, BMPER, BNIP3, BOD1, BPNT1, BTBD3, BTG1, BTG2, BUB1, C10orf90, C1QTNF12, C4BPA, C9, CACNA1A, CALHM1, CALM2, CALM3, CAMK4, CAMSAP2, CAMSAP3, CAPZA3, CARD11, CASP14, CASQ1, CASQ2, CAV1, CBX3, CCDC3, CCDC57, CCKAR, CCL19, CCL2, CCL25, CCL4, CCL8, CCN1, CCN3, CCN4, CCNA1, CCNE1, CCNY, CCR2, CCR5, CCR7, CD1C, CD200R1, CD244, CD38, CD3E, CD47, CD59, CD84, CD86, CDC16, CDCA2, CDK16, CDK5, CDK5RAP2, CDKN1B, CDON, CDT1, CDYL2, CELSR1, CELSR3, CEMIP2, CENPK, CENPS, CENPU, CENPW, CEP120, CEP152, CEP97, CERK, CFAP69, CFC1B, CFI, CHMP4B, CHMP5, CHMP6, CHRNA7, CHTF8, CIDEB, CITED2, CKAP4, CLASP2, CLCN6, CLCN7, CLCNKA, CLDN19, CLNK, CLP1, CLU, CNGA3, CNOT1, CNOT2, CNR1, CNR2, CNTNAP1, COL22A1, COL4A1, COL6A1, COL8A2, COMMD1, COPA, COPB2, COPS3, COPS8, COPZ1, CORO1C, COX10, CPE, CPT1C, CRABP2, CRADD, CREB3L4, CREBL2, CRIPTO, CRK, CRTAM, CRTC2, CSF1, CSF2, CSMD1, CSNK1D, CSPG4, CSRNP2, CSRP3, CST1, CST4, CTNNB1, CTNS, CTSL, CTU2, CUL7, CUX1, CWH43, CXCR5, CYBA, CYP11B2, CYP1A2, CYP26B1, CYP2A7, CYP2R1, CYP4F2, CYP8B1, CYTH3, DACT2, DAXX, DBNL, DCTN6, DCUN1D3, DCX, DDB1, DDX19A, DDX25, DDX39B, DDX6, DECR2, DEFB4A, DET1, DHRS7B, DHRS7C, DHX36, DHX9, DIAPH2, DISC1, DIXDC1, DKK1, DKK4, DLD, DLG1, DLX5, DMRT1, DNASE1L1, DNLZ, DNM2, DNMT1, DOCK1, DOHH, DPH6, DRD1, DRD2, DRD3, DSN1, DTL, DTX1, DVL1, DVL2, DVL3, DYNLL1, DYSF, E2F3, EDN1, EDNRB, EFCAB9, EFNA4, EFNA5, EFNB3, EFR3A, EGR3, EHD3, EIF3D, EIF4E, ELOVL2, EMILIN2, EN1, ENSA, EP300, EPHA2, EPHB2, EPHB6, EPOR, EPPIN, EPPK1, ERAS, ERBB3, ERBB4, ERCC4, ERMAP, ESD, ESPL1, ESPN, EVC2, EVI2B, EVL, F2R, F2RL1, F9, FABP4, FADS6, FAM209B, FAM89B, FASN, FBL, FBXL13, FBXO17, FBXO27, FBXO45, FBXO9, FCHSD1, FDFT1, FERMT1, FGD5, FGF10, FGF13, FGF19, FGF2, FGF23, FGF7, FGFR1, FGFR4, FHOD3, FIS1, FKBP4, FLNC, FMN1, FN1, FOS, FOXA1, FOXA2, FOXJ1, FOXO3, FOXP1, FOXP3, FRMD4A, FRZB, FYB2, FYN, FZD5, G6PC2, G6PD, GABRA4, GABRR1, GABRR2, GAL3ST1, GATA1, GATA3, GBX1, GCLC, GDA, GDF9, GFAP, GGA1, GGTA1, GHRH, GHRHR, GHRL, GIGYF2, GIP, GLRA1, GLRX, GLYR1, GNA14, GNB1, GNG12, GNG3, GOLGA8Q, GON7, GOT1, GP1BA, GPAM, GPC3, GPER1, GPHB5, GPKOW, GPLD1, GPM6A, GPN1, GPSM1, GPT, GRB10, GREM1, GRIA1, GRIK2, GRINA, GRK5, GRK7, GRM1, GRN, GRSF1, GSC, GSDME, GSK3A, GSR, GSTA3, GSTZ1, GTF3C2, H1-2, H2AB1, H2AB2, H2AC19, H2AC20, H2AC6, H2AZ1, H2BC15, H2BC3, H2BC4, H3C13, H4C2, H4C5, H4C8, HAAO, HACD1, HAND1, HAP1, HAS2, HAUS8, HCFC2, HCK, HDAC4, HERC1, HEY1, HEY2, HFE, HIF1A, HIPK2, HLA-A, HLA-DMA, HLA-DOA, HLA-DOB, HLA-DRB1, HLA-DRB3, HLA-DRB5, HLA-F, HLTF, HLX, HMGN1, HNF4G, HNRNPA3, HNRNPAB, HOXB2, HOXB3, HPRT1, HPX, HSD17B12, HSD3B7, HSF1, HSP90AA1, HSP90AB1, HSPA4, HSPA5, HSPB8, HSPD1, HTR2C, HYAL1, HYAL2, ICMT, IDH3A, IDI2, IFFO1, IFI16, IFNA16, IFNA21, IFNA5, IFNG, IFT140, IFT20, IFT52, IFT74, IGF1R, IGL, IK, IKBKB, IKBKG, IL10, IL13, IL1A, IL31RA, IL4I1, IL6, IMMP1L, INO80C, INPP5D, INPP5E, INS, INSRR, IPO13, IQGAP1, IRAK1, IRAK2, IRF4, IRS2, ITCH, ITGA7, ITGAL, ITGB1, ITGB2, ITGB3, ITGB5, ITGB7, ITGB8, ITIH1, ITIH3, ITIH4, ITPKA, ITPR3, IVL, JAK2, JAK3, JMJD6, KANSL3, KAT8, KCNC2, KCNE1, KCNJ16, KCNJ4, KCNJ5, KCNK1, KCNK4, KCNMB3, KDF1, KDR, KEL, KIFAP3, KITLG, KLF7, KLHL17, KLK7, KLRC4, KMT5C, KPNB1, KRT9, KRTAP5-7, KSR2, LAPTM5, LBP, LDB1, LEF1, LEP, LEPR, LETM1, LGALS3BP, LGMN, LGR6, LHB, LHX1, LHX2, LIN37, LNPK, LOX, LOXL2, LOXL3, LPAR5, LPGAT1, LPIN3, LRP1, LRP4, LRP6, LRRC41, LRRC8E, LRRTM1, LRTM2, LSM1, LTA4H, LY6K, LYPD6, LZTS2, M6PR, MACF1, MACROH2A1, MAD2L1, MAGEA3, MAN1C1, MAOB, MAP1A, MAP2, MAP2K6, MAP3K12, MAP6, MAPK14, MARCHF2, MARCHF7, MAVS, MBD2, MCCC2, MCM8, MET, METTL8, MFHAS1, MFN2, MID1IP1, MKLN1, MMD2, MMP16, MMP23B, MMP3, MRPL24, MRPL38, MRPS7, MSTN, MSX1, MT-CO2, MT-ND4, MT-ND5, MT3, MTA2, MTMR2, MTOR, MTREX, MUC20, MYADM, MYEF2, MYH13, MYH6, MYO1A, MYO1E, MYO1G, MYOC, NANOG, NAPB, NCOA4, NDC80, NDUFA3, NDUFB6, NDUFS4, NDUFS7, NECTIN3, NEGR1, NFATC2, NFATC4, NFE2L2, NFIA, NGLY1, NINJ1, NKX2-2, NKX2-5, NLRC4, NLRP1, NLRP7, NMUR1, NOCT, NOL3, NOS2, NOS3, NOSTRIN, NOTCH2, NOTCH3, NOVA1, NOVA2, NOXO1, NPHP1, NPM1, NPNT, NPTX2, NPY2R, NR0B1, NRARP, NRG1, NRGN, NSL1, NSUN2, NSUN4, NSUN5, NTRK2, NTSR1, NUCLEOLIN, NUP107, NUP50, NUPR1, NUSAP1, OGFOD1, OPN3, OPRM1, OR10H3, OR1J4, OR2B11, OR3A1, OR4D1, OR52M1, OSR2, OTUB1, P2RX1, P2RX6, P2RY12, PAK2, PALLD, PALM3, PANK1, PARD6A, PARK7, PARP1, PAX5, PCBP2, PCDH7, PCDHB15, PCGF1, PCIF1, PCK1, PCM1, PCSK1, PCSK4, PDCD10, PDCD4, PDCD5, PDE12, PDE4B, PDE4C, PDE8B, PDLIM4, PFKFB2, PFN3, PGLYRP3, PHACTR1, PHB1, PHF10, PHLDA2, PI4K2B, PICK1, PIERCE2, PIGN, PIK3C3, PIK3R2, PIK3R3, PIK3R5, PIM1, PIN1, PIP5K1A, PIPOX, PKM, PLA2G1B, PLA2G4A, PLAA, PLAAT1, PLAG1, PLCG2, PLEK, PLEKHA1, PLEKHH2, PLK1, PLK3, PLK5, PLSCR3, PLXNB1, PMCH, PNRC2, POFUT3, POLA2, POLR2H, POLR2K, POU5F1, PPARA, PPIAL4G, PPP1R12A, PPP2CA, PPP5C, PPP6C, PPT1, PRDX1, PRKAA1, PRKAB2, PRKACA, PRKCA, PRKRIP1, PRLR, PRORP, PROX1, PRPF31, PRPH, PRRT2, PRRX1, PRSS22, PSD2, PSD3, PSEN1, PSEN2, PSG3, PSMA5, PSMA6, PSMB6, PSMB7, PSMB8, PSMB9, PSMD4, PTAFR, PTCH1, PTEN, PTGES, PTGES2, PTK2, PTPN11, PTPN6, PTPRH, PTPRM, PTPRN2, PTPRR, PTTG1IP, QARS1, QDPR, QPCT, RAB11A, RAB23, RAB44, RAB4A, RABEP1, RAD51B, RAD54B, RAD9A, RAF1, RAG1, RAP1B, RAPGEF1, RASA1, RASAL1, RASGEF1C, RB1, RBBP4, RBM38, RBM8A, RBMY1J, RBP4, RBPJ, RBSN, RBX1, RCC1, RDH10, RDH5, RDX, RECQL4, RELL2, RGL4, RGMA, RGS2, RGS22, RHOA, RHOG, RICTOR, RILP, RILPL2, RIPK1, RIPK2, RIPPLY2, RMDN3, RNASE4, RNASEH1, RNF135, RNF168, RNF183, RNF20, RNF31, RNF4, ROBO1, ROCK1, ROCK2, RP1L1, RP2, RPL15, RPL18A, RPL23, RPLP1, RPP25, RPS20, RPS3A, RPS5, RPS7, RRP8, RSAD2, RSPH6A, RUFY3, S100A8, SAA1, SAMM50, SAT1, SBK1, SCAPER, SCARF1, SCFD2, SCN1A, SCN4A, SDC1, SELENON, SELENOS, SEMA6D, SERPINA12, SERPINB5, SERPINC1, SERPINE2, SESN3, SET, SETD1A, SETD2, SETDB1, SETMAR, SFRP1, SFTPC, SFXN5, SGF29, SGK3, SGO1, SGPP2, SH2D1B, SHANK2, SHC1, SHH, SHISA7, SIAH3, SIK1, SIRT1, SIRT6, SLC16A2, SLC17A6, SLC17A8, SLC18A1, SLC1A1, SLC1A6, SLC22A5, SLC24A1, SLC25A10, SLC25A31, SLC25A46, SLC26A3, SLC30A2, SLC38A4, SLC39A4, SLC46A2, SLC4A1, SLC4A11, SLC4A3, SLC4A8, SLC51B, SLC5A12, SLC66A1, SLC6A6, SLC6A8, SLC8A3, SLC9A1, SLCO1C1, SLIT1, SLITRK4, SLITRK6, SMAD4, SMAD5, SMARCC1, SMG5, SMG7, SNAI2, SNAP25, SNAPIN, SNF8, SNRPG, SNX12, SNX31, SNX32, SNX6, SOCS1, SOCS5, SOS2, SOST, SOX11, SP1, SP7, SPAG6, SPAG9, SPDYE3, SPEF1, SPHK2, SPIN3, SPINK9, SPN, SPO11, SPP1, SQLE, SRC, SRGAP1, SRI, SSNA1, ST8SIA1, STAC2, STAG3, STARD5, STAT1, STAT3, STAT5B, STAT6, STC2, STIL, STK10, STK11, STK4, STMN1, STOML2, STX2, STX4, STXBP3, STXBP5, SUN3, SUPT16H, SUPT3H, SUPT6H, SURF1, SUV39H1, SWAP70, SYK, SYT1, SYT11, SYT13, SYT4, SYTL4, SZT2, TACC1, TACR3, TAF1, TAF10, TAS1R2, TBC1D10C, TBC1D17, TBC1D24, TCF21, TCF4, TCHH, TCHP, TCP10L, TEK, TENT2, TF, TFF3, TGFB1, TGFB3, THBS1, THBS3, TICAM1, TIGAR, TIMM50, TIMP1, TIMP2, TLR4, TLR7, TLR9, TM7SF3, TMEM176B, TMEM178A, TMEM225, TMEM38B, TMEM80, TMEM9, TMOD1, TNF, TNFAIP6, TNFRSF11B, TNFSF11, TNFSF4, TNNC2, TNS2, TOMM70, TOR1A, TP53, TP63, TPH2, TPX2, TRAF2, TRAF3IP2, TREM2, TRIM24, TRIM46, TRIM65, TRPC6, TRPM4, TRPM8, TRPV1, TRPV4, TSC22D1, TSHB, TSKU, TSLIG3A, TSPY2, TSR1, TSSK2, TUBAL3, TUBB6, TUBB8, TUBB8B, TUT7, TWIST1, TWNK, TWSG1, TYMS, TYRO3, UBE2N, UBE2U, UBR5, UCHL1, UCHL5, UGT1A5, UGT1A7, UNC13D, UROD, USH1G, USP17L2, USP36, USP38, USP6, USP7, USP8, USP9Y, UTP14A, UTP25, UTS2B, VAMP1, VAMP2, VAV2, VEGFA, VPS35, VPS54, VSNL1, VSTM2L, WAS, WASHC2C, WBP2, WBP2NL, WDFY2, WDR62, WEE2, WFDC5, WNT10B, WNT11, WNT7A, WT1, XRCC5, YEATS4, YES1, YJU2, YWHAH, ZBTB7B, ZC3H12A, ZDHHC9, ZFP36L1, ZFP36L2, ZFPM1, ZFPM2, ZFYVE16, ZGRF1, ZIC1, ZNF280A, ZNF423, ZNF541, ZNF580, ZNF675, ZP3, ZSWIM8

Column: mmc5.xlsx-h_all_v2022_1_Hs_symbols-Unnamed_164
Genes (1161): A2M, ABCA4, ABCA5, ABCD1, ABCD2, ABCG2, ABL1, ABT1, ACAN, ACSL1, ACTG1, ACTL6A, ACTN4, ACVR1B, ADAM15, ADAM20, ADAMTS9, ADAT1, ADCY3, ADCY8, ADCYAP1, ADH1A, ADH7, ADORA2A, ADRA1A, ADRA2A, ADRB1, ADSS2, AFDN, AFG2A, AGK, AGO2, AGRN, AHCTF1, AIFM1, AIMP2, AIRE, AIRIM, AKIRIN1, AKR1C2, AKT3, ALB, ALDH1A3, ALG10B, ALOX5, ALOXE3, AMBRA1, ANAPC7, ANG, ANGPT1, ANKRD13A, ANO2, ANXA6, AOC1, AP1G1, AP2B1, APBB2, APCS, APLNR, APOC1, APOH, APPL2, APRT, AQP11, AQP5, AR, ARF6, ARG2, ARHGAP30, ARHGAP40, ARHGEF10, ARID2, ARIH1, ARL11, ARL13A, ARPIN, ARRB2, ARSB, ASCC3, ASPH, ASPM, ATF5, ATN1, ATOH8, ATP10A, ATP1A3, ATP2A3, ATP2B4, ATP5F1D, ATP5PB, ATP6V1E1, ATP7B, AURKA, AVP, AVPR1A, AVPR2, AXIN2, B2M, B3GNT4, B4GALT1, B4GALT5, BABAM1, BACC1, BACE1, BAD, BAG5, BAIAP2, BCAT2, BCL2, BCL9, BFAR, BIN1, BLK, BMP2, BMPR1A, BMPR1B, BOK, BST1, BTN2A2, BTRC, BUB1B, C4BPB, C6orf120, CACNA1B, CACNB2, CADM1, CALCA, CALM2, CALM3, CALML6, CAPRIN1, CARD18, CARD8, CASQ2, CBL, CBR3, CCDC120, CCDC57, CCL1, CCL11, CCL20, CCL21, CCL3, CCL5, CCN2, CCN4, CCNT2, CCR2, CCR3, CCR5, CCR7, CCSAP, CD109, CD177, CD1D, CD200R1, CD38, CD3E, CD40, CD74, CDC123, CDC14B, CDC7, CDCP1, CDH23, CDK1, CDK17, CDK5R1, CDK5RAP3, CELSR2, CEMIP, CEP131, CEP63, CERS3, CFD, CHCHD10, CHEK2, CHMP1B, CHMP2B, CHMP3, CHMP4C, CHMP7, CHODL, CHST13, CHST5, CIART, CLCN7, CLDN1, CLDN5, CLEC1B, CLEC4E, CLN8, CLNS1A, CLTC, CLU, CMPK1, CMTM3, CNGA4, CNIH3, CNR2, CNTNAP1, CNTNAP5, COBL, COCH, COL17A1, COL1A1, COL1A2, COL22A1, COL4A2, COL5A2, COL6A2, COMMD7, COPB1, COPE, COPS9, CORT, COX11, COX5A, COXFA4, CPNE5, CPNE6, CPSF3, CPSF7, CPT1A, CPZ, CRADD, CREB1, CREB3L1, CRH, CRK, CRKL, CROCC, CSAD, CSF1, CSF1R, CSF2, CSGALNACT1, CSK, CSMD3, CSNK1D, CSNK1G1, CSRP1, CST2, CST5, CST9L, CTNNBIP1, CTNND1, CTR9, CTSL, CUBN, CUL3, CX3CL1, CX3CR1, CXCL6, CXCR4, CYB561, CYBB, CYLD, CYP1B1, CYP2W1, CYP3A7, CYP8B1, CYRIA, CYRIB, CYTH1, CYTH3, DAZAP1, DBH, DBNL, DCD, DCP2, DDX23, DDX49, DDX54, DEFB4A, DEGS1, DENND2B, DGKI, DHRS7C, DHX9, DKC1, DKK1, DKK3, DLD, DLG2, DLG3, DLGAP5, DLX1, DMD, DNAJC5, DOLPP1, DPEP1, DPYSL2, DPYSL3, DR1, DRD1, DRD2, DRD3, DROSHA, DSEL, DSP, DUOX1, DVL3, DYNC1H1, DYRK1A, DZIP1L, E4F1, ECI2, ECT2, EDF1, EDN1, EDNRA, EEF2K, EFEMP2, EFNA1, EFNB3, EGFR, EGLN2, EIF1AX, EIF4G1, EIF5AL1, ELL, EMX1, ENO1, EP300, EPRS1, EPS8, ERBB2, ERBB4, ERCC5, EREG, ERRFI1, ESAM, ESCO2, ESPNL, EXOSC2, EXOSC3, EYA1, EZR, F10, F13A1, F2, F2R, F2RL1, FABP1, FAM170B, FAM53B, FAS, FASTKD1, FBXO27, FBXO45, FBXO6, FGF1, FGF10, FGF18, FGFR1OP2, FGFRL1, FGR, FHIT, FLCN, FLOT2, FLT3, FMR1, FN1, FOLR1, FOXA1, FOXA2, FOXC2, FOXD1, FOXO3, FOXP3, FOXP4, FUS, FXN, FZD1, FZD2, FZD5, FZR1, G6PD, GAA, GAB2, GABARAPL1, GABPB2, GABRA5, GAL, GALR1, GAPVD1, GARS1, GAS2, GATA1, GATA3, GATA4, GATA5, GATA6, GATAD2A, GBA1, GBX2, GDE1, GDF5, GDF7, GDNF, GFI1B, GFRA1, GHSR, GIT1, GLP1R, GLYR1, GM2A, GNAQ, GNB2, GNPAT, GOLGA4, GOLGA7, GOLGA8O, GOLIM4, GOLPH3L, GOT2, GP1BB, GPAM, GPC5, GPR183, GPX1, GRB14, GRB7, GRIA3, GRM2, GSK3B, GSR, GTPBP3, H1-0, H1-2, H2AB1, H2AC12, H2AC20, H2BC12L, H2BC4, H2BC5, H2BC6, H3C8, H4C4, H4C5, HAND2, HAVCR2, HBA2, HBS1L, HCLS1, HCN1, HDAC1, HDAC2, HDAC3, HDGFL2, HEXIM2, HEY2, HIKESHI, HINT1, HINT2, HIPK1, HIRA, HJURP, HLA-A, HLA-B, HLA-DMB, HLA-DOB, HLA-DPA1, HLA-DRB4, HLA-E, HLA-G, HMGA2, HMGB1, HMGCR, HMGCS2, HNF4A, HNRNPC, HOXB3, HOXB4, HPCA, HRAS, HRG, HS3ST2, HSP90AB1, HSP90B1, HSPA1A, HSPA5, HSPA8, HTR2A, ID1, IDH3B, IFNA1, IFNA17, IFNA2, IFNA4, IFNG, IFNGR1, IFT140, IFT70A, IGF1, IGFBP2, IGLL1, IL10, IL13RA2, IL15, IL1B, IL33, IL34, IL36G, IL36R, IL5, IL6, IMMP2L, INCENP, INHBA, INPP5K, INSIG1, IPO11, IQANK1, IQGAP1, IRF1, IRS2, ISL1, ITGA5, ITGAM, ITGB3, ITGB6, ITIH2, ITIH4, ITPK1, ITPKB, JAK1, JAK2, JAK3, JARID2, JHY, JUNB, JUP, KANK3, KAT14, KAT2A, KATNBL1, KCNA7, KCNC3, KCNIP1, KCNIP2, KCNJ6, KCNK1, KCNK2, KCNMA1, KCNMB4, KDM6A, KIAA0586, KIF12, KIF14, KIF22, KIF24, KIF25, KIF3B, KIF4B, KIF5B, KIR2DL4, KLF7, KLF9, KMT2B, KMT5A, KPNA7, KRAS, KRT10, KRT36, KRT6A, KRTAP5-11, KRTAP5-8, KSR1, LAPTM5, LBH, LBR, LCK, LCMT1, LEAP2, LEF1, LEMD3, LEP, LGALS9, LGI1, LHCGR, LHFPL5, LILRA2, LIMK1, LMTK3, LMX1A, LORICRIN, LOXL1, LRG1, LRP1, LRP5, LRP6, LRPPRC, LRRC15, LRRC32, LRRC8D, LRRK2, LRRTM3, LSM1, LSM14B, LSM2, LSM4, LTA4H, LTC4S, LYN, LYPLAL1, MACROH2A1, MAL, MAML2, MAP2K7, MAP3K15, MAP4, MAPK1, MAPT, MARCHF7, MAT1A, MAU2, MAVS, MCM10, MCOLN2, MCOLN3, MCTP1, MDM2, MECOM, MECP2, MED22, MESP2, MFSD2A, MGAT3, MIA3, MITD1, MLKL, MLXIPL, MMP9, MORF4L2, MOV10, MPC2, MRPL19, MRPL34, MRPL36, MRPL43, MT-CO1, MT-CO3, MT-ND4, MT-ND5, MTLN, MTM1, MTMR9, MTUS2, MUL1, MVP, MYC, MYL9, MYO16, MYO7A, MYO9B, MYOD1, N4BP2, NAA50, NACC2, NAE1, NAV2, NBN, NCAPG, NCAPH, NCAPH2, NCF2, NCF4, NCS1, NCSTN, NDUFA13, NDUFAF1, NDUFS5, NDUFV1, NEDD4, NEK10, NF1, NFATC3, NFATC4, NFKB1, NFKBIA, NGF, NIPBL, NKD1, NKG7, NKX2-5, NKX6-1, NLGN3, NLRP5, NMT1, NOS1, NOS1AP, NOS3, NOTCH1, NPAS4, NPC1, NPM1, NPTN, NPVF, NR0B1, NR0B2, NR1H2, NRCAM, NSMCE2, NT5E, NTN1, NTSR1, NUMA1, NUMB, NUP98, OBSCN, OCA2, OGFOD2, OIP5, OIT3, ONECUT1, OPN4, OPRD1, OPRK1, OPRPN, OR10G3, OR1A1, OR2A5, OR2M4, OR2M5, OR2W1, OR3A3, OR6K6, OR8B8, ORC2, OSR1, OSTM1, OTOP1, OXER1, P2RX2, P2RX4, P2RY6, P4HB, PADI4, PAF1, PAM, PANK2, PARP1, PARP14, PARP9, PATJ, PAX6, PBXIP1, PCBD2, PCDHB14, PCGF5, PCK1, PCSK4, PCSK9, PDE4D, PDE5A, PDS5B, PDZD8, PELP1, PER2, PFKFB1, PFKFB2, PFKM, PGAP3, PHACTR4, PHAX, PHF8, PHOX2B, PI4K2A, PICK1, PIDD1, PIGZ, PIK3CA, PIK3R1, PIM2, PIP4K2C, PIP5K1B, PKD1L3, PKDCC, PKP2, PLA2G2F, PLA2G3, PLA2G6, PLCE1, PLCG1, PLEKHA2, PLEKHM1, PLK3, PLPP2, PLPP3, PLTP, PLXNA1, PMS2, PNPLA2, PNPLA7, PNPLA8, POGZ, POLB, POLR2E, PPARGC1B, PPIAL4D, PPM1H, PPP1R3E, PPP1R9B, PPP2CB, PPP3CA, PPP5C, PPP6C, PRDM16, PRDX2, PRELID1, PRIMPOL, PRKAA2, PRKAB1, PRKACA, PRKAG3, PRKAR2A, PRKAR2B, PRKCA, PRKCB, PRKD1, PRKG2, PROS1, PRPH2, PRPS1L1, PRSS2, PRSS53, PSG7, PSMA5, PSMB3, PSMB4, PSMC2, PSME2, PTCH1, PTEN, PTGDR, PTGIR, PTGR3, PTK2, PTK2B, PTK7, PTPN6, PTPRC, PTPRJ, PTPRO, PYCARD, PYCR2, QPRT, QSOX1, RAB14, RAB17, RAB1A, RAB21, RAB34, RAB37, RAB5B, RAB8A, RABGEF1, RAC2, RAD21, RAD51D, RAF1, RALGAPA1, RANBP2, RANGAP1, RARA, RBBP7, RBBP8, RBM24, RBM8A, RBPJ, RC3H1, RDH11, RECQL4, REEP2, REG1A, RET, RETSAT, RFC3, RFC5, RFTN1, RGL3, RGS7, RHBDF1, RHOD, RIPK2, RNASE6, RNASE9, RND2, RNF135, RNF138, RNF166, RNF31, ROCK2, ROS1, RP1, RPL37, RPLP2, RPP21, RPP30, RPS14, RPS15, RPS21, RPS27A, RPS3A, RRAS, RTN3, RUVBL2, S100A9, SACK1A, SAMD4A, SAMSN1, SARDH, SCAMP5, SCGB1A1, SCN1B, SCN4B, SCRIB, SDC4, SDK2, SEC22C, SELENOS, SELENOT, SELP, SEMA5A, SEMA6D, SEMA7A, SENP2, SERINC5, SERPINA5, SERPINB8, SERPINC1, SERPINE2, SERPINF2, SERTAD3, SESN1, SESTD1, SETDB1, SFPQ, SFRP4, SFTPB, SH3BP1, SH3D19, SH3GLB1, SHANK3, SHFL, SHISA9, SHMT2, SIK1, SIN3A, SIRT2, SIX1, SKP1, SLC12A5, SLC13A3, SLC16A10, SLC18A2, SLC1A5, SLC1A7, SLC25A11, SLC25A38, SLC25A4, SLC2A10, SLC2A4, SLC30A10, SLC34A1, SLC39A11, SLC39A14, SLC45A4, SLC47A2, SLC5A8, SLC6A11, SLC6A3, SLC6A5, SLC6A9, SLC7A5, SLC8A1, SLC8A2, SLC9B2, SLF2, SLIT1, SLIT3, SLMAP, SMAD7, SMARCA2, SMARCC2, SMO, SMUG1, SNAPIN, SNIP1, SNRPE, SNX10, SOCS5, SOD1, SOX6, SOX8, SPACA1, SPACA3, SPARC, SPART, SPATA4, SPATA7, SPDL1, SPDYE2, SPHK2, SPI1, SPIC, SPO11, SPTAN1, SPTLC2, SRC, SREBF1, SRP54, SRPX, SRSF12, SSH1, SSH3, SSNA1, ST3GAL2, ST8SIA2, STAC3, STAG2, STAT1, STAT3, STAU2, STEAP2, STEAP3, STX1B, STXBP1, SUN2, SUPT6H, SYT4, SYT7, SYTL2, TAF2, TAFAZZIN, TAOK2, TBC1D14, TBC1D20, TBXA2R, TCF3, TCF7L2, TDG, TEKT3, TENT2, TERF2, TESK1, TEX11, TFAP4, TFR2, TGFBR2, THAP11, THBS1, THBS4, THOC6, THPO, THSD7A, TIAM2, TICAM2, TIMP3, TIPE1, TLK1, TLN2, TLR8, TM2D3, TM9SF4, TMED9, TMEFF2, TMEM120A, TMEM14C, TMEM161A, TMEM250, TMEM38B, TMEM63A, TMPRSS4, TMSB10, TMSB4X, TNF, TNFAIP3, TNFRSF10C, TNFRSF11A, TNFSF11, TNKS, TNNC1, TNRC6A, TNS2, TOPORS, TPCN1, TRAF3, TRAK1, TREM2, TRIM52, TRPM2, TRPS1, TRPV2, TRRAP, TSPO, TSR1, TTLL8, TTLL9, TTYH3, TUBA3E, TUBB4B, TUBB6, TWSG1, TYK2, TYROBP, TYSND1, UBA3, UBA52, UBB, UBC, UBE2G1, UBE2V1, UBE3A, UCP2, UGT1A6, UQCR10, UROS, USF1, USP1, USP2, USP29, USP32, USP7, VAMP2, VAMP7, VASP, VDAC1, VEGFA, VPS13B, VPS26B, VPS28, VPS35, VPS37B, VPS4A, VPS4B, VSTM2A, VTN, WARS1, WDR19, WDR90, WFS1, WLS, WNT11, WNT16, WNT2B, WNT3, WWTR1, XCL2, YEATS2, YTHDF2, YTHDF3, YWHAG, YY1, ZC3H10, ZFP36, ZFP36L2, ZNF385A, ZNRF4
